Paper: PMC4169742
Gene lists read by software from the paper's tables and supplementary files (Rummagene). Names were converted to human gene symbols, whatever the organism studied; row order is not kept.

Column: sb500222z_si_004.xlsx-Signaling_Events_Mediated_by_St-Unnamed_1
Caption: sb500222z_si_004.xlsx
Genes (22): AKT1, BAD, CRKL, GAB1, GRB10, HRAS, MAP2K1, MAP2K2, MAP4K1, MATK, PDK1, PRRT2, PTEN, PTPN11, PTPRO, RAF1, SH2B3, SNAI2, STAP1, STAT1, STAT3, STAT5A
